Paper: PMC5443641
Gene lists read by software from the paper's tables and supplementary files (Rummagene). Names were converted to human gene symbols, whatever the organism studied; row order is not kept.

Column: 1602404.nxml--Melanogenesisgene
Caption: elevated FST (>0.2) that are candidate targets of selection driving species differences among capuchinos (**Table 1**)  Areas of the genome that are highly differentiated in capuchino seedeatersASIP—KITLSLC45A2TYRP1CAMK2DMLANAMYO5ATYR or DCT§
Genes (6): ASIP, CAMK2D, MLANA, MYO5A, SLC45A2, TYRP1
